Paper: PMC4062286
Gene lists read by software from the paper's tables and supplementary files (Rummagene). Names were converted to human gene symbols, whatever the organism studied; row order is not kept.

Column: 1478-811X-12-35-S1.docx-0-Gene
Caption: Human BBX has three variant forms. BBX variant **1**  Additional file 1: Table S1Sequences of primers, product size and annealing temperature of RT-PCR  Click here for file
Genes (10): ZBTB38 DMP1 ZFP90 DSPP GAPDH SATB1 SSBP2 ZBTB20 PBX1 IBSP

Column: 1478-811X-12-35.nxml--Gene_symbol
Caption: described in the Materials and methods, and found to be positive for CD29, CD44, CD**1**  List of the genes expressed strongly during the odontoblast differentiation of DPSCs/progenitors (>2.5 fold at day 7)Transcript IDBBXSATB1ZBTB38ZBTB20ZFP90PBX1SSBP2CREB1PPARGZNF12IRF2
Genes (11): SATB1 ZNF12 CREB1 PBX1 BBX ZFP90 PPARG ZBTB20 SSBP2 IRF2 ZBTB38
